Source: Rummagene, which extracts columns of genes from supplementary tables. Genes are given as human symbols even where the study used another organism, and not in the table's order.

Genes (12): RPS29, GFM1, RAD51, ASPM, MDH1, STAT1, RPL35, WNT1, MT-ATP6, ACO2, RPL5, MRPS7
Column: 10571_2025_Article_1630.nxml-Table_1-Gene_symbol; 10571_2025_1630_MOESM13_ESM.xlsx-Sheet1-Hubs

Genes (659): USP20, GRIA1, TCEAL1, NAA35, PDC, FOXO6, ORC6, ACO1, TRPC5OS, C3orf62, ACSS3, TMED8, NMNAT1, ADCK5, PRSS37, AP1S2, EXOC1, ZNF878, NPAS3, CCDC25, ITFG2, CDH23, NFAT5, ZC3H12C, LRTM3, FHAD1, GSTO1, RPL5, DEPDC5, SLC1A7, KLHL41, PCOLCE, NUDCD1, TLR2, MMRN2, PPP1R12B, CYP2D6, PSG9, PMM1, ARHGEF15, MIEN1, KIF1C, NT5DC1, XKR7, INPP5K, DAO, PPP2R2C, UPP2, SPINK8, RNF157, RSPH4A, ZNG1F, PKN2, NDUFA1, HIKESHI, POLR3G, MRPL37, ARHGAP17, ARRDC4, LAT2, GPR55, DYNLT4, IL17D, SLC16A6, AKAIN1, LRRC41, B3GAT2, DMXL1, SLC9C1, MT-ATP6, SMARCE1, CALB2, AKR1C4, OPN4, POLE4, DNAH12, SAMD1, GINS1, SYTL1, IRGM, GABRA6, H3C15, OR3A3, IL9, ATG9B, BRPF1, NUDT2, CYTH4, TPRKB, FCHSD1, CYB561D1, FAM24A, GPR26, TMTC4, TRHDE, MRPL42, L3MBTL1, GALK1, CNPY4, THRA, ZCCHC9, FLII, SLC4A1AP, RPL35, TPH1, IPO13, AGAP2, MUC5AC, ITGBL1, DEK, UQCC2, DHX36, COX15, BACH1, TP53I13, BTG3, NCOA3, VTI1B, SLC4A8, SLC22A25, SVIP, SMTN, HLA-DPA1, RNF126, ARF4, ANGPTL8, FUT1, VSIG2, TRIQK, SEC16A, RGPD1, ERICH2, ZNF583, STAT1, BSCL2, FUT4, ANXA2R, VAT1, REXO5, MUC6, LMNTD2, MT-CO1, CHORDC1, ABCA8, PCDHA12, CDC42EP3, NLRP6, JOSD2, C17orf100, CYSTM1, TCTN1, TMEM266, PRKCZ, HACD4, HHIP, MRPL35, SIK2, SLC22A8, NREP, ZCCHC17, MTBP, CD37, PNPT1, CDCA3, LDOC1, CCDC106, ENO4, DRC4, HELB, TCEA2, ADAMTS9, DBNL, SRSF1, RPL30, CXCR5, STK3, JPH3, KCTD9, STMP1, UTP14C, PROZ, CREB3, MDM4, PPIP5K1, CLYBL, PTGFRN, ASB8, MT-ND4L, C9orf40, PPM1H, HAT1, CRBN, PARK7, AOC1, SMTNL1, ARHGAP9, CBR4, DNAAF2, POF1B, ZNF396, PPT2, WDR45, ARFRP1, CNPY2, VPS37A, LMOD3, ADAMTS19, MUC15, ASPN, IDH3A, PLOD2, RPL22L1, NUP160, CDCA7L, BUB1B, CTNNA1, BAZ2A, NMT1, EIF4E3, TXNL1, IGSF23, BAIAP2, SDCBP, NAPA, KIAA1328, WDR87, INSM2, SPATA12, TYW2, IL5RA, SLC22A9, MYG1, NDRG2, WSB2, LRRCC1, USP17L2, RPL22, FBXO31, KCNQ1, METTL5, GLB1L3, SERP1, TAF7L, CRMP1, MED1, HNRNPA3, CDH6, HEPN1, ERAP2, SNRK, TMED5, CYP21A2, GFM1, DHX38, RRAS, NDEL1, MTHFR, CASD1, TDG, NR1D1, BRAT1, TIAL1, GNB5, FHL1, PDIA6, MNMIP1, SLC25A25, MT-CO3, PCMTD2, PLS1, TECPR1, WDR5B, RXRA, CRYAB, HHAT, ZBTB48, SLC5A12, LHFPL7, IFT20, IRF7, DLGAP4, ARAF, SIX5, SAV1, FBXO8, FABP4, LAMTOR5, REDIC1, PPP1R3D, MTIF3, RHOBTB2, CLMN, CLDN10, CDC45, OPRM1, ATP11B, TRIM59, SETD7, THBS3, ST3GAL6, PCGF1, SMIM18, RBMXL3, CNTN2, CYP19A1, KCNMB1, LXN, CNDP2, MID1IP1, MT-ND6, IFNAR1, NUP43, WWOX, P2RX7, DBT, VMA21, TSLIG1, DHRS7B, ADAM7, SEC22A, CCDC97, LYG2, SRPK1, SORBS3, CA9, OR5K2, GALNS, TMEM102, CHD1, DGAT1, EML3, GATB, ROPN1B, HPD, BAG5, OR2AT4, NUDT11, PCDHA4, KIF22, DCBLD1, METAP1D, ABRA, BMP7, C1QTNF6, SIDT2, CKMT1B, ADISSP, BMPER, NCKAP1, NKAIN4, SNTB1, SARS1, MUL1, STARD4, ENO2, APOOL, S1PR3, OR6X1, PXYLP1, ENDOD1, RWDD1, UTP14A, PSMB7, ZNF114, SCAI, DUS2, SH3RF2, ITPRID1, RPS26, COPZ1, ZNF219, MDH1, GATA2, DZIP1, RABL6, YKT6, FGD1, TMEM184A, CLDN18, ASPH, DLX1, SRGAP2, MTRF1, LRRC40, UBE3A, MT-ND5, MTFR1L, PACRGL, C1QTNF7, C11orf68, TRAF5, TIMP4, TBC1D5, PHKB, ACBD3, ATP11A, ACTC1, SFRP4, STAMBPL1, LAMA2, ABLIM2, PCCA, HAS1, ZNF710, MPZL2, RAD17, TAF1, SPEG, SHROOM3, NPIPB4, SLC5A11, FBXO10, DEFB109B, FAS, TMEM253, SLC12A5, PPP5C, EMX2, AFG3L2, NAT8, UMODL1, ARSD, SRSF4, CALB1, SRP9, ATP5MK, ACO2, ICMT, KCNJ6, SERAC1, MARK2, GCA, FOXJ3, ARHGAP5, ZNF224, TMEM229A, GARIN6, NIPBL, S100A1, CECR2, PNPLA7, MAGEE2, TBCD, B9D2, NLK, SLC5A10, FLG, TRIM44, ORC2, HAUS4, SPATA7, NOP9, CLDN14, DTNBP1, ACP2, ALDH1L1, FPGS, FAN1, GABPA, PTPN22, SLC1A5, SPRYD4, PPP3CC, RFXAP, ALX3, ADAM28, AP5Z1, CFAP251, DDI1, TMEM126B, CTSA, ZNF24, PIWIL4, RPEL1, STAP1, SRI, ACTR3, PCDHB15, NT5C2, PCDHGA3, TMPRSS11F, TNMD, PLEKHA4, BRSK2, SCN9A, AASDH, TTC17, ITGA7, RPS29, HECW2, KCTD21, DLC1, D2HGDH, TEX47, SCN3A, HSPB7, SLC25A26, ELAPOR1, NAGA, SDR39U1, DPP4, HCN2, PIH1D2, CMTM7, FEZ2, NUAK1, ZDHHC22, CIDEC, LRRC55, TFB1M, PRR29, B4GALNT3, EML4, CLDN11, GRID2IP, LARGE1, ZNF391, ACBD6, RARRES2, LBP, AVEN, GBP2, ANKAR, CDK20, MBD4, HPCA, IGF2, RAD51, SFRP2, C7orf33, EIF3H, EPS8L2, AFAP1, OTUD4, BMPR1A, ADGRL1, SNAPC5, GRHL2, UCKL1, ICE1, GRAMD2A, ARMC3, ADAMTS1, CD300LF, CARMIL3, USP17L1, UPK2, ZNF629, HMSD, RAP2A, RHOJ, MCTP1, TCP11L2, NTMT1, LDHAL6A, IER5L, MED16, STOML2, ZNF827, EIF2D, AMPD3, IL1R1, SPATA21, PEA15, PM20D1, DENND1A, TSTD2, CPNE5, CLPS, SPATA9, BCAN, TIAM1, GBP1, DSE, ATXN1L, ARHGEF28, CBLN3, TMEM278, TACC2, SH2D3A, WNT1, GDPD4, PCDH7, VSIR, RTL1, SLC39A1, NPHS1, TARBP1, SMARCA2, SCEL, LRRC23, LMTK1, SLC46A3, SLC52A2, PTCH2, HDAC10, KISS1, TMSB15B, CA7, COL6A2, MBTD1, PPP1R1A, KMO, CHST9, PNMA8B, KAZN, DOCK1, HAO2, CFAP95, WWC1, AURKA, CACNA1E, CHAD, IGFL4, DEFB135, PTGR1, SUGP2, DNAJC3, PON1, EBF3, MRPS7, LDLRAD2, TMEM97, FAM151A, RLBP1, AMFR, MRPL39, OR2T33, OPN5, ZNF90, GBA2, ANKS4B, ASPM, ANXA2, MTMR3, SLC2A4RG, TMEM80, USP8, MBD3, BACC1, CEP57, ACOT8, NID1, MAP6, DCTN1, LOX, PSMD13, SHARPIN, MINAR2, HADHA, SAC3D1, ZNF740, CD63, BBS4, DNAAF4, AP3S1, MAZ, B4GALNT1, FGF1
Column: 10571_2025_1630_MOESM8_ESM.txt--hgnc_symbol

Genes (10): RPS29, ACO2, ASPM, STAT1, RPL5, MDH1, WNT1, RPL35, GFM1, MRPS7
Column: 10571_2025_1630_MOESM14_ESM.xlsx-Sheet1-Hubs

Genes (8): ASPM, STAT1, GFM1, MDH1, MRPS7, RAD51, ACO2, WNT1
Column: 10571_2025_1630_MOESM15_ESM.xlsx-Sheet1-Hubs

Paper: PMC12664876
